Paper: PMC3474825
Gene lists read by software from the paper's tables and supplementary files (Rummagene). Names were converted to human gene symbols, whatever the organism studied; row order is not kept.

Column: pone.0047106.s002.docx-0-Symbol
Caption: compared their expression to CC MI. The latter comparison yielded 359 differentially expressed genes (**Table S1**)  359 differentially expressed genes, p value, and their expression (log2 fold change) between CC MII and CC MI. CC MI: cumulus cells of metaphase I oocyte; CC MII: cumulus cells of metaphase II oocyte. (DOCX)  Click here for additional data file
Genes (349): AADAT, ABAT, ABLIM1, ACAN, ACOX2, ACTN2, ACVR1B, ADAMTS1, ADAMTS16, ADGRA3, ADRB1, AGPAT4, AGPS, ALDH18A1, ALOX15B, AMER1, AMHR2, AMIGO2, ANK2, ANK3, ANKRD29, ANOS1, AOC2, APOBEC3B, ARHGAP26, ARHGEF6, ARNT2, ARSB, ATP9A, AXIN2, BACE2, BCAR1, BCL2L11, BCL6, BLM, BMP3, BOK, BRIP1, BTG2, BUB1, CA12, CACHD1, CC2D2A, CCDC134, CCDC50, CCDC80, CDH3, CDH6, CDK1, CDK16, CDK6, CEACAM21, CEBPD, CELA2A, CELA2B, CEP192, CHEK1, CHN1, CHST1, CMKLR2, CMTM6, CNNM2, COBLL1, COL18A1, CORO6, COX18, CRHBP, CRIM1, CRIPTO, CTSL, CTSS, CYB5R3, CYP3A5, CYYR1, DAAM1, DAG1, DAPK1, DBN1, DCBLD1, DDX60L, DENND5B, DEPP1, DIXDC1, DMD, DNAJA2, DOCK2, DPF3, DPH5, DRP2, DSE, DSP, DTL, DUSP19, ECE1, EDNRB, EFCAB13, EFHD2, EML5, ENC1, ENPP1, EPB41L1, EPDR1, EPHX1, ERN1, ERRFI1, ESYT2, EXT1, EZH2, FAM169A, FANCI, FBLN2, FBLN7, FHL2, FIBCD1, FIBIN, FKBP11, FNDC4, FOCAD, FRMD4B, FRY, FSHR, FUT8, FZD4, FZD5, GABRA5, GADD45B, GATA6, GINS1, GJA1, GJC1, GLB1L2, GLIPR2, GLRA2, GLRB, GOLPH3L, GPD1L, GPR63, GRAMD1A, GREB1, GRIK2, GXYLT2, H4C13, HELLS, HMGA2, HMOX1, HPGD, HSD11B1, HSD17B11, HTRA1, ID3, IFI35, IFI44L, IFITM1, IGF2BP2, IQGAP2, IRS2, ITGB3, ITGB5, IVNS1ABP, JADE3, JUP, KIAA1217, KIAA1958, KIZ, KLHDC8A, KLHL24, KLHL6, L3MBTL3, LAPTM4B, LAYN, LCT, LPXN, LRP6, LRRC2, LRRC49, MACROH2A2, MAGED2, MAL, MAMDC2, MAML3, MAOB, MAX, MB21D2, MBOAT1, MBOAT7, MCM5, MCM7, MED13L, MEIS3, MEX3B, MFAP3L, MFHAS1, MGAT4A, MGP, MLLT11, MMS22L, MRAP2, MRAS, MT1E, MTA3, MYO5B, NAV1, NAV2, NCAPD3, NDC1, NDP, NDRG2, NELL2, NEXN, NID2, NKAIN1, NOSTRIN, NOX4, NPAS2, NRIP3, NRK, NRL, NRP2, NSMF, NTN4, NUDT16, OR7A5, ORAI2, OSGIN1, PAK3, PALLD, PAWR, PCDH18, PCED1B, PCLAF, PDE1B, PDE4DIP, PDE7B, PHGDH, PHLDB1, PHPT1, PHTF1, PIK3R3, PIR, PLAT, PLIN2, PLS3, PLXNB3, POLD3, PPA1, PRC1, PRICKLE1, PRKX, PTGES, PTGIS, PTOV1, PTPN18, PTPRN, RAB31, RALGAPA2, RAMP1, RASAL2, RASD1, RCBTB2, RCC2, RDH10, RFWD3, RHOU, RNF182, RNF19A, ROR1, RRM1, SAT1, SBNO2, SCARB1, SCML1, SDK1, SEC14L2, SEC61A2, SEMA7A, SERINC5, SERPINE2, SERPINF1, SF3A3, SFRP1, SFRP4, SH2B3, SHQ1, SLC10A5, SLC12A6, SLC16A3, SLC16A4, SLC1A4, SLC25A14, SLC26A2, SLC29A3, SLC36A1, SLC44A1, SLC44A5, SLC6A8, SLC75A1, SLCO3A1, SMIM3, SNX5, SOCS1, SORL1, SPDL1, SPECC1, SPOCK2, SPRR2A, SPRR2B, ST6GAL1, STEAP4, STXBP5L, SULT1C4, SYNPO2, SYTL5, TAFA2, TBL1X, TDP1, TEAD4, TJP2, TLR4, TMC7, TMEM117, TMEM131L, TMEM144, TMOD1, TNFSF4, TNNI3, TRANK1, TSEN34, TSPAN6, TSPAN7, TUBGCP3, TUFT1, UBE2T, UBXN8, UNC5B, USP35, UST, VEGFC, VIT, VSTM4, VTN, WDR76, WDSUB1, WEE1, WIF1, WNT3, ZFPM2, ZNF195, ZNF275, ZNF436
